Paper: PMC9817704
Gene lists read by software from the paper's tables and supplementary files (Rummagene). Names were converted to human gene symbols, whatever the organism studied; row order is not kept.

Column: cancers-15-00006.nxml--Enzyme
Caption: by targeting DNA and histones; and indirectly, by modifying covalently and non-covalently epigenetic enzymes (**Table 1**)  Epigenetic enzymes targeted by covalent or non-covalent PARylationDNMT1TET1/2EZH2KDM4DKDM5AKDM5BNSD2p300
Genes (7): DNMT1 EP300 EZH2 KDM4D KDM5A KDM5B NSD2
